Paper: PMC12202480
Source: Rummagene, which extracts columns of genes from supplementary tables. Genes are given as human symbols even where the study used another organism, and not in the table's order.

Column: 43018_2025_948_MOESM1_ESM.pdf-2-Marker
Genes (10): PTPRC KLRD1 KLRG1 LAMP1 CD69 CD226 NCR3 KLRK1 NCR3LG1 CD96

Column: 43018_2025_948_MOESM3_ESM.xlsx-Extended_Figure_7-Unnamed_2
Genes (8): CD96 CD69 LAMP1 TIGIT LAG3 CD226 KLRK1 HAVCR2
